Source: Rummagene, which extracts columns of genes from supplementary tables. Genes are given as human symbols even where the study used another organism, and not in the table's order.

Genes (347): ACE2 ACKR4 ACOD1 ADAM8 ADAP1 ADAP2 AFF2 AGO2 AIP ALOX5AP ANKH ANKRD22 ANKS1A ANLN APOBEC3G APOBEC4 APOL1 APOL2 APOL3 APOL6 ARMH4 ARRB2 ASPM ATF3 ATG2A ATP2B1 BANK1 BATF2 BBC3 BCL2L14 BCL6 BLZF1 BTC BTG2 C10orf105 C21orf91 C3orf52 C4B CAMK1D CAMK2B CASP7 CBX5 CCDC85C CCL2 CCL4 CCL8 CCN1 CCN2 CCNJL CCR5 CD163 CD22 CD274 CD300E CD37 CD38 CD79A CD80 CERK CFAP210 CFB CHP2 CHST15 CLK1 CMKLR1 CMPK2 CNR2 CNTNAP3 COTL1 CPD CR1 CR2 CSF3R CSTF1 CTTNBP2NL CX3CL1 CXCL10 CXCL11 CXCL13 CXCL8 CXCL9 CXCR1 CXCR2 CXCR4 CXCR5 CXXC5 CYP4F3 DENND3 DHFR DLG2 DNAH9 DNAI1 DNAJA1 DOP1A DTX3L DUOX2 DUSP5 DYNLT1 EFHD2 EFL1 EGLN1 EGR3 ENDOD1 ERVK3-1 ETV7 EVI2A EVI2B FAS FBXL20 FBXO7 FCAR FCGR2A FCRL2 FLACC1 FLOT2 FOS FPR3 FRMD3 FTL FURIN G0S2 GAPDH GBP1 GBP3 GBP4 GCH1 GIMAP8 GMPR GOLGA2 GSDMB GZMB H1-4 H3-3A HDAC5 HDX HEG1 HERC5 HERC6 HLX HMGA2 HMGB3 HNF4G HP1BP3 HS2ST1 HSD17B12 HSP90AA1 HSPA5 HSPA8 ICAM3 IDO1 IFI35 IFI44 IFI44L IFI6 IFIT1 IFIT2 IFIT3 IFIT5 IGLL5 IL1RAP IL33 IL4R ITGAX IVNS1ABP JAK2 JOSD1 JUNB KCNJ15 KCTD14 KDM6B KIF1C KLHL20 LAMP3 LAP3 LAPTM5 LGMN LIFR LILRB1 LIMK2 LMO2 LRG1 LSP1 LY9 LYST MAFB MAN2A2 MAP3K20 MAPK13 MAST3 MCM5 MED10 METTL22 MGAM MKI67 MKNK2 MME MMP13 MMP9 MOB3A MRTFB MT2A MUC15 MUC4 MUC5B MVB12A MX1 MYH9 NAMPT NCAPD2 NCOA7 NDRG1 NEXN NFKBID NPIPA9 NR1H3 NT5C3A NUB1 NUPR1 NUSAP1 OAS1 OAS2 OAS3 OASL OPTN OSBPL8 OSM PABPC1 PADI2 PAG1 PARP12 PARP9 PCSK5 PDCD1LG2 PHACTR1 PIK3CD PIK3IP1 PLAAT2 PLEKHA4 PLOD1 PLSCR1 PML PNPT1 POU2F3 PRCP PREX1 PRKDC PRMT2IP PROK2 PRR15 PRR29 PTGS2 PTMS PTPN6 PTPRC PXDC1 RALGPS2 RAPGEF1 RAPGEF2 RASGRP2 RBM3 RCC2 RGL1 RGS2 RHOU RIGI RIN2 RORB RPL13A RPL15 RPL18A RPL23 RPL28 RPL29 RPL3 RPL36 RPL37 RPS6 RPS8 RPS9 RSAD2 RTP4 S100A9 SAMD9 SAMD9L SBF1 SESN3 SF1 SLAMF8 SLC12A6 SLC16A1 SLC25A28 SLC25A6 SLC2A3 SLC44A2 SLFN5 SNAPC1 SNX13 SORL1 SOS2 SPAG17 SPATS2L SPIB SQOR SSH2 STARD4 STATH STK17B STS SWSAP1 TDRD7 TENT5A TFEC TLE3 TLR10 TLR3 TMED8 TMEM154 TMEM229B TMEM71 TNFSF10 TOP2A TOR1B TPST2 TPT1 TRAFD1 TRAPPC5 TRIM14 TRIM36 TRIM5 TXN2 UBE2L6 UBE2R2 UBE4A USP13 USP18 VASP VPS37B WARS1 XPO6 XRN1 YAF2 ZC3H11D ZFP36L1 ZNF354B ZNF618 ZNF76 ZNFX1
Column: pbio.3000849.s004.csv--gene
Caption: and 15 most down-regulated of the 363 total DE genes (adjusted p < 0.1, **S2 Table**)  DE genes in SARS-CoV-2 high viral load samples relative to low viral load.(CSV)  Click here for additional data file

Genes (82): ARFGEF2 CALM1 CBX5 CD24 CLEC7A CXCL10 CXCL11 CXCL9 DDX60L DIAPH2 DNAI4 EEF1A1 EEF2 EIF2S3 EIF4B EIF4G2 EPSTI1 GAPDH GBP1 GBP5 HERC5 HERC6 IFI44 IFI44L IFIT1 IFIT2 IFIT3 IFITM1 IFITM3 IL18RAP IRF1 KLHL6 LCP2 LPP MNDA MX1 MX2 NABP1 NAMPT NUCKS1 OAS1 OAS2 OAS3 OASL PDE4B PIGR PPIA PTP4A1 RACK1 RIGI RNF213 RPL13 RPL13A RPL15 RPL17 RPL3 RPL4 RPL6 RPLP0 RPS11 RPS14 RPS17 RPS24 RPS3A RPS4X RPS6 RPS8 RSAD2 SAT1 SEPTIN2 SERBP1 SH3BGRL SP110 SPAG6 TNFSF10 TRIM38 UBE2L6 WARS1 XAF1 YLPM1 ZNF106 ZNF91
Column: pbio.3000849.s003.csv--gene
Caption: between SARS-CoV-2 positive and negative samples, comprising 41 up-regulated genes and 42 down-regulated genes (**S1 Table**)  DE genes in SARS-CoV-2-positive samples relative to negative.(CSV)  Click here for additional data file

Paper: PMC7478592
